Paper: PMC5795386
Gene lists read by software from the paper's tables and supplementary files (Rummagene). Names were converted to human gene symbols, whatever the organism studied; row order is not kept.

Column: supp_RA117.000432_133454_0_supp_22576_sz8d8s.xls-Predict_Result-Symbol
Caption: Supplemental Data
Genes (738): AAAS ABCA3 ABCG4 ABHD15 ABHD4 ABL1 ABLIM1 ACADM ACAP3 ACO2 ACTN2 ACTR2 ADAM19 ADAM22 ADAM28 ADAP2 ADCY6 ADGRA3 ADNP AEBP1 AFAP1L1 AGA AGPAT1 AGTPBP1 AGXT2 AHI1 AHSA1 AIFM1 AIFM3 AKAP9 ALG2 ALG6 AMBN AMBRA1 AMHR2 ANGPT2 ANGPTL2 ANGPTL4 ANKRD13C ANKRD28 ANKS3 ANKZF1 ANO6 ANTXR1 AP1M1 AP3M1 AP3M2 AP5M1 APOA5 AQP9 ARAP1 ARAP2 ARAP3 ARF4 ARFIP1 ARG2 ARHGAP25 ARHGAP26 ARHGAP28 ARVCF ASIC1 ATAD1 ATF6 ATF7IP ATG13 ATP13A3 ATP8B4 ATP9A ATRN ATRX ATXN7 B4GALT5 BAG1 BAMBI BCAT2 BCKDK BHMT2 BICDL1 BMX BOD1L1 C1QC C1QTNF3 C4A CA1 CABIN1 CACNA2D2 CACNB3 CALCR CAND2 CAPS CASP3 CBLN3 CBX4 CC2D1B CCDC136 CCDC80 CCDC82 CCDC88A CCDC93 CCL19 CCL3L1 CCL4 CCL5 CCN1 CCNE2 CCNG1 CCNK CCR7 CD151 CD1D CD2 CD274 CD3E CD40 CD48 CD69 CD8A CDC20 CDC40 CDC42BPG CDCA7 CDK20 CDKAL1 CEBPZ CELF3 CENATAC CEP55 CERS4 CFP CHCHD4 CHD1 CHD1L CHGB CHI3L1 CHRNB2 CIB2 CIT CLCC1 CLDN18 CLEC17A CLEC7A CLIC5 CLK3 CLMN CLSTN2 CMTM7 CNOT1 CNP CPD CPNE3 CPNE5 CPOX CPSF2 CRTC1 CSGALNACT2 CSPP1 CSRNP1 CTNND1 CTTNBP2NL CUL4A CUX1 CYP1A2 CYP7A1 CYTH4 DAB1 DAGLA DCAF13 DCAF17 DCT DDOST DDX18 DDX21 DDX31 DDX42 DDX6 DENND10 DENND2D DGCR2 DHRS7 DHX34 DKK3 DLAT DLD DLG3 DLL4 DMTF1 DMTN DNAJA4 DNAJC19 DNAJC5B DNAJC6 DNMT3B DOCK10 DOCK5 DOK5 DRP2 DSN1 DTL DTX4 DUOX2 DUSP1 ECI2 EDC3 EDN3 EDNRA EEF2K EFEMP2 EIF2AK3 EIF3E ELAVL1 ELF4 ELK1 EMC9 ENDOD1 ENTPD1 EPHB2 EPO EPS15 EPS15L1 ERCC4 ERLIN1 ERLIN2 ESD EXOSC3 EXTL3 FABP6 FADS3 FAF1 FAF2 FAM107A FAM151B FAM193B FARP1 FAS FBLN7 FBXL17 FBXO6 FBXO7 FCGR2B FCHSD1 FERMT1 FHL3 FIBP FKBP15 FLVCR1 FNBP1 FNBP1L FNTB FOXI1 FOXP4 FRK FRMD6 FRMD8 FRS3 FSCN3 FSHB FSTL4 FTL FUNDC2 FUOM FYB1 G3BP1 GABBR1 GAD2 GALM GALNT10 GALNT16 GANC GASK1B GATAD2A GCHFR GCK GEMIN5 GFAP GGA3 GHDC GHITM GINS3 GLDN GLI2 GNA15 GOLGB1 GPKOW GPR156 GPR26 GRAMD1B GRAMD2A GRB7 GRK5 GTF3C3 GXYLT2 GYS1 HAUS5 HBEGF HCRTR1 HDDC3 HEY2 HHAT HIP1 HIVEP1 HMBOX1 HMG20A HNF1A HOGA1 HOMER1 HOXD13 HPS1 HPS5 HPX HR HSD11B2 HSP90AB1 HYAL1 HYOU1 ID1 IDH2 IFI30 IGSF3 IKBKB IL10 IL12RB1 IL12RB2 IL15 IL7R INO80 INTS6 IPO5 IPO8 IRAK4 ISM1 ITFG2 ITGA3 ITGA5 ITM2C ITPR3 ITSN2 JUP KANK3 KARS1 KAT6B KATNB1 KCNB1 KCNJ9 KCNQ5 KDM3A KDR KEAP1 KHNYN KIF13B KIF3A KIRREL1 KIRREL3 KIT KPTN KRT34 KSR1 LARP4B LDLRAP1 LETM1 LGR6 LIMD2 LIPG LONRF1 LPAR2 LPAR3 LRAT LRFN2 LRP11 LRP12 LRP6 LRP8 LRRC41 LRRC57 LRRK2 LY9 M6PR MAGED1 MAK16 MAN2A1 MAP1S MAP7D1 MAPK4 MATK MATN2 MBNL1 MBTPS1 MCMBP MED27 MEGF8 MEGF9 MEOX2 MEST MFGE8 MID1 MKRN1 MKS1 MLLT3 MMP25 MPHOSPH8 MRPS11 MRPS28 MS4A2 MSS51 MTCH1 MTHFR MTMR10 MTR MTRF1 MX1 MYO6 N4BP2 NAA15 NAA35 NABP1 NAP1L1 NAT9 NBAS NCAPG NCAPH2 NCOA1 NCOA5 NCSTN NEFL NEK9 NEU1 NFATC2IP NHERF1 NHS NOC4L NOVA2 NOX4 NR1I2 NR2F2 NTM NUP160 OAT OCRL ODAD2 ORMDL1 OSGEPL1 P2RX7 P4HTM PA2G4 PAF1 PANX2 PAQR7 PAQR8 PARP11 PAX5 PCSK1 PCSK7 PDCD10 PDCD7 PDSS1 PEX6 PHKG2 PHLDB3 PI4K2A PIAS3 PICK1 PIGV PIK3R3 PIKFYVE PIM1 PINK1 PIP4K2A PIP4P1 PIP5K1C PITPNM2 PITPNM3 PKM PKN3 PLA2G7 PLAA PLAC9 PLCD3 PLD4 PLEKHB1 PLEKHG5 PLEKHM1 PLP2 PLXND1 PMF1 POLH POLL POLM POLR3E POLR3GL POLR3H POPDC1 POPDC2 POU1F1 PPBP PPFIBP1 PPP1R10 PPP1R13B PPP2R5A PPP2R5D PPP3CB PPP6R2 PRDM1 PRF1 PRKAB1 PRKACA PRPF19 PRSS36 PSMA4 PSMC1 PSME1 PSME4 PTCD3 PTGIS PUM1 PUS3 PXK PYGO2 QRICH1 RAB11B RAB28 RAB2A RAB32 RAB5C RAD21 RAD51 RAD51C RAD52 RAN RAPGEF6 RASGRP1 RASGRP3 RB1 RBFA RBM17 RBM27 RBM41 RBP2 RCSD1 REG4 RELA RELT RFC5 RFX5 RGP1 RGS18 RGS4 RHBDL2 RHO RINT1 RIOK2 RIPK1 RMND5A RNF14 RNF38 RNF44 RNFT2 ROR2 RPL35 RPP30 RPS29 RPS6KA3 RPS6KB1 RRAGC RTN4 RUFY1 RYK S100A16 SARDH SBDS SCARA5 SCARB2 SCD SCYL1 SDAD1 SDS SECISBP2 SEMA3F SEMA4D SENP1 SENP5 SERPINB7 SFMBT1 SFRP5 SFT2D1 SFTPA1 SGCA SGPL1 SGTA SH2D3C SHE SHPK SLC15A3 SLC16A5 SLC16A7 SLC1A1 SLC22A3 SLC25A19 SLC25A27 SLC27A2 SLC29A1 SLC6A12 SLC6A8 SLC8A3 SLC9A1 SMARCAD1 SMO SMPD4 SMU1 SNTB1 SNUPN SORD SPEF1 SPOPL SQOR SRF SRI SSBP2 ST3GAL1 ST6GALNAC2 STARD10 STARD3 STIM2 STOX2 STXBP3 STXBP5 SUSD1 SUSD6 SV2B SYAP1 SYDE1 SYMPK SYN1 SYNPO2 SYP SYT1 SYT13 TACO1 TAOK1 TARS3 TAS1R3 TBC1D10B TBC1D10C TBX3 TC2N TCHP TCN2 TCP1 TEC TES TFEB THOC2 THY1 TIMELESS TIMM44 TJP2 TLK1 TLR4 TLR9 TM2D2 TM9SF4 TMCO6 TMEM131 TMEM63A TNFRSF1A TNPO2 TOMM20 TPM3 TPX2 TRAF2 TRAF7 TRAK1 TRAK2 TREM1 TRIM21 TRIM29 TRIM35 TRIT1 TRMT10B TSC2 TSEN2 TSR2 TSTD2 TTC28 TTC4 TTC5 TTI1 TTYH2 TXNIP TXNRD2 TYK2 TYSND1 UBASH3B UBE3B UBE4A UBOX5 UBQLN4 UBR7 UBXN8 UCP3 ULBP1 UNC5B UPB1 UPRT URM1 USF1 USP15 USP18 USP36 UTP18 UTP25 UTRN VAPB VAT1L VPS18 VPS36 VSIG10 WDHD1 WDR20 WNT4 WRAP73 XPC XPO7 ZBTB2 ZBTB24 ZC3H12D ZDHHC17 ZFAND2B ZFYVE1 ZFYVE26 ZFYVE27 ZIC3 ZKSCAN4 ZNF18 ZNF268 ZNF410 ZNF496 ZNF79 ZRSR2 ZSCAN9

Column: supp_RA117.000432_133454_0_supp_22576_sz8d8s.xls-ssc-miR-4331-Symbol; supp_RA117.000432_133454_0_supp_22576_sz8d8s.xls-删除重复后的4331靶基因-Symbol
Caption: Supplemental Data
Genes (399): ABCA3 ABCG4 ABHD4 ABLIM1 ACTR2 ADAM19 ADAM22 ADAM28 ADAP2 ADGRA3 ADNP AEBP1 AGA AGPAT1 AGTPBP1 AGXT2 AHSA1 AIFM1 AKAP9 ALG2 ALG6 AMHR2 ANGPT2 ANKS3 ANTXR1 AP3M1 AP3M2 AP5M1 AQP9 ARAP2 ARF4 ARFIP1 ARHGAP28 ATAD1 ATF6 ATP8B4 ATP9A ATRN ATRX B4GALT5 BAG1 BICDL1 BMX C1QTNF3 CA1 CABIN1 CACNA2D2 CAND2 CBLN3 CBX4 CCDC136 CCDC80 CCDC88A CCL3L1 CCL5 CCNE2 CCNG1 CCNK CD1D CD274 CD40 CD8A CDC20 CDC40 CDCA7 CDK20 CDKAL1 CELF3 CENATAC CEP55 CERS4 CFP CHD1L CHI3L1 CIB2 CLDN18 CLEC7A CLIC5 CLSTN2 CMTM7 CNP CPD CPNE3 CPNE5 CRTC1 CSGALNACT2 CSRNP1 CTNND1 CTTNBP2NL CUX1 CYP1A2 CYP7A1 CYTH4 DAGLA DCAF13 DCAF17 DCT DDOST DDX21 DDX42 DENND10 DHRS7 DLAT DLG3 DLL4 DMTF1 DNAJC19 DNMT3B DOK5 DSN1 ECI2 EDC3 EDN3 EDNRA EEF2K EIF3E ELF4 ELK1 EMC9 ENDOD1 ENTPD1 EPHB2 EPS15 EPS15L1 ERCC4 ERLIN1 EXOSC3 FABP6 FADS3 FAM151B FAM193B FAS FBXL17 FCGR2B FKBP15 FLVCR1 FNBP1L FOXI1 FRK FRMD8 FRS3 FTL FUOM FYB1 G3BP1 GABBR1 GANC GASK1B GCK GEMIN5 GGA3 GHDC GLDN GOLGB1 GPKOW GRB7 GRK5 GTF3C3 GXYLT2 GYS1 HAUS5 HDDC3 HEY2 HIP1 HIVEP1 HMG20A HNF1A HPS1 HPS5 HSP90AB1 HYAL1 ID1 IFI30 IGSF3 IKBKB IL12RB2 INTS6 IPO5 IRAK4 ITGA5 ITM2C ITPR3 ITSN2 KARS1 KAT6B KCNB1 KCNJ9 KCNQ5 KDR KEAP1 KIF3A LETM1 LIPG LONRF1 LPAR3 LRAT LRFN2 LRP11 LRP12 LRRC41 LRRK2 M6PR MAGED1 MAN2A1 MAP1S MAP7D1 MATK MATN2 MBNL1 MBTPS1 MCMBP MEGF8 MEOX2 MEST MKS1 MLLT3 MPHOSPH8 MS4A2 MSS51 MTCH1 MTHFR MTMR10 MTRF1 MX1 N4BP2 NAA35 NAP1L1 NBAS NCAPG NCOA5 NEK9 NEU1 NFATC2IP NOC4L NR1I2 OCRL ORMDL1 P2RX7 P4HTM PA2G4 PANX2 PAX5 PCSK1 PDSS1 PI4K2A PIAS3 PICK1 PIGV PIK3R3 PIKFYVE PIP4P1 PKN3 PLA2G7 PLAA PLAC9 PLP2 PLXND1 PMF1 POLL POLR3E POLR3GL POLR3H POPDC1 POPDC2 POU1F1 PPFIBP1 PPP1R10 PPP1R13B PPP2R5A PPP6R2 PRDM1 PRF1 PRPF19 PRSS36 PSME4 PTCD3 PTGIS PUS3 PXK RAB5C RAD51C RAN RASGRP1 RASGRP3 RB1 RBP2 RCSD1 RELT RFC5 RGS4 RHBDL2 RHO RINT1 RIPK1 RNF14 ROR2 RPL35 RPP30 RPS6KA3 S100A16 SBDS SCD SCYL1 SDAD1 SDS SECISBP2 SEMA3F SEMA4D SENP5 SFRP5 SFT2D1 SFTPA1 SGCA SGTA SHE SHPK SLC15A3 SLC16A7 SLC1A1 SLC22A3 SLC25A27 SLC27A2 SLC6A12 SLC9A1 SMARCAD1 SMU1 SNTB1 SORD SPEF1 SQOR SRF SRI SSBP2 ST6GALNAC2 STIM2 STOX2 STXBP3 SUSD1 SUSD6 SV2B SYAP1 SYDE1 SYMPK SYNPO2 SYT1 SYT13 TAOK1 TARS3 TAS1R3 TBC1D10B TBC1D10C TC2N TCHP TCN2 TCP1 TEC THY1 TLK1 TLR9 TM9SF4 TMEM131 TMEM63A TNFRSF1A TOMM20 TRAK1 TRIM21 TRIM29 TRIT1 TRMT10B TSC2 TSTD2 TTC4 TTC5 TTI1 TXNIP TYK2 TYSND1 UBR7 UBXN8 UCP3 UPB1 UPRT USF1 USP36 UTP18 UTP25 UTRN VAPB VAT1L VPS18 VSIG10 WDHD1 WNT4 WRAP73 ZFYVE26 ZNF268 ZNF79 ZRSR2 ZSCAN9

Column: supp_RA117.000432_133454_0_supp_22576_sz8d8s.xls-ssc-miR-4334-5p-Symbol
Caption: Supplemental Data
Genes (415): AAAS ABCA3 ABCG4 ABHD15 ABL1 ACADM ACAP3 ACO2 ACTN2 ADAM19 ADAM22 ADCY6 AFAP1L1 AGA AHI1 AIFM3 AMBN AMBRA1 ANGPTL2 ANGPTL4 ANKRD13C ANKRD28 ANKZF1 ANO6 ANTXR1 AP1M1 AP3M2 APOA5 ARAP1 ARAP3 ARG2 ARHGAP25 ARHGAP26 ARHGAP28 ARVCF ASIC1 ATF7IP ATG13 ATP13A3 ATXN7 BAG1 BAMBI BCAT2 BCKDK BHMT2 BOD1L1 C1QC C4A CACNB3 CALCR CAPS CASP3 CBLN3 CBX4 CC2D1B CCDC82 CCDC93 CCL19 CCL4 CCN1 CCNG1 CCNK CCR7 CD151 CD2 CD3E CD48 CD69 CD8A CDC40 CDC42BPG CDCA7 CEBPZ CELF3 CHCHD4 CHD1 CHGB CHI3L1 CHRNB2 CIT CLCC1 CLEC17A CLIC5 CLK3 CLMN CMTM7 CNOT1 CPNE3 CPNE5 CPOX CPSF2 CSPP1 CTNND1 CUL4A CUX1 DAB1 DCT DDOST DDX18 DDX31 DDX6 DENND2D DGCR2 DHX34 DKK3 DLD DMTN DNAJA4 DNAJC5B DNAJC6 DOCK10 DOCK5 DRP2 DTL DTX4 DUOX2 DUSP1 EDC3 EFEMP2 EIF2AK3 ELAVL1 ELK1 EPHB2 EPO ERLIN2 ESD EXTL3 FAF1 FAF2 FAM107A FARP1 FBLN7 FBXO6 FBXO7 FCHSD1 FERMT1 FHL3 FIBP FLVCR1 FNBP1 FNTB FOXP4 FRMD6 FRS3 FSCN3 FSHB FSTL4 FUNDC2 GAD2 GALM GALNT10 GALNT16 GANC GASK1B GATAD2A GCHFR GFAP GHITM GINS3 GLI2 GNA15 GPKOW GPR156 GPR26 GRAMD1B GRAMD2A GYS1 HBEGF HCRTR1 HHAT HMBOX1 HOGA1 HOMER1 HOXD13 HPS1 HPX HR HSD11B2 HSP90AB1 HYOU1 ID1 IDH2 IL10 IL12RB1 IL15 IL7R INO80 IPO8 ISM1 ITFG2 ITGA3 ITPR3 JUP KANK3 KATNB1 KDM3A KHNYN KIF13B KIRREL1 KIRREL3 KIT KPTN KRT34 KSR1 LARP4B LDLRAP1 LGR6 LIMD2 LPAR2 LPAR3 LRFN2 LRP6 LRP8 LRRC41 LRRC57 LY9 MAK16 MAPK4 MATN2 MCMBP MED27 MEGF9 MFGE8 MID1 MKRN1 MMP25 MRPS11 MRPS28 MTR MYO6 NAA15 NABP1 NAT9 NCAPH2 NCOA1 NCOA5 NCSTN NEFL NEK9 NHERF1 NHS NOC4L NOVA2 NOX4 NR2F2 NTM NUP160 OAT OCRL ODAD2 OSGEPL1 P2RX7 PAF1 PAQR7 PAQR8 PARP11 PCSK7 PDCD10 PDCD7 PEX6 PHKG2 PHLDB3 PIM1 PINK1 PIP4K2A PIP5K1C PITPNM2 PITPNM3 PKM PLCD3 PLD4 PLEKHB1 PLEKHG5 PLEKHM1 PLP2 PMF1 POLH POLM PPBP PPP2R5D PPP3CB PRKAB1 PRKACA PRSS36 PSMA4 PSMC1 PSME1 PSME4 PTCD3 PUM1 PYGO2 QRICH1 RAB11B RAB28 RAB2A RAB32 RAD21 RAD51 RAD52 RAPGEF6 RBFA RBM17 RBM27 RBM41 RBP2 RCSD1 REG4 RELA RFC5 RFX5 RGP1 RGS18 RIOK2 RMND5A RNF38 RNF44 RNFT2 ROR2 RPS29 RPS6KB1 RRAGC RTN4 RUFY1 RYK SARDH SCARA5 SCARB2 SENP1 SERPINB7 SFMBT1 SGPL1 SH2D3C SHPK SLC16A5 SLC1A1 SLC22A3 SLC25A19 SLC29A1 SLC6A8 SLC8A3 SMO SMPD4 SNTB1 SNUPN SPOPL SSBP2 ST3GAL1 STARD10 STARD3 STIM2 STXBP5 SYN1 SYP TACO1 TAS1R3 TBC1D10B TBX3 TCN2 TES TFEB THOC2 TIMELESS TIMM44 TJP2 TLR4 TM2D2 TM9SF4 TMCO6 TMEM63A TNPO2 TPM3 TPX2 TRAF2 TRAF7 TRAK2 TREM1 TRIM35 TSEN2 TSR2 TTC28 TTYH2 TXNRD2 UBASH3B UBE3B UBE4A UBOX5 UBQLN4 UBR7 UBXN8 ULBP1 UNC5B UPB1 URM1 USP15 USP18 VPS18 VPS36 WDR20 WNT4 WRAP73 XPC XPO7 ZBTB2 ZBTB24 ZC3H12D ZDHHC17 ZFAND2B ZFYVE1 ZFYVE26 ZFYVE27 ZIC3 ZKSCAN4 ZNF18 ZNF410 ZNF496

Column: supp_RA117.000432_133454_0_supp_22576_sz8d8s.xls-线粒体损伤相关的4331靶基因-Symbol
Caption: Supplemental Data
Genes (15): AIFM1 ATAD1 DNAJC19 ECI2 LETM1 MTCH1 MTRF1 NEK9 P2RX7 PICK1 PTCD3 SORD TCHP TRIT1 UCP3

Column: supp_RA117.000432_133454_0_supp_22576_sz8d8s.xls-钙离子相关的4331靶基因-Symbol
Caption: Supplemental Data
Genes (22): ALG2 CACNA2D2 CD8A DLL4 EDNRA EEF2K ITPR3 KDR LETM1 MATN2 MEGF8 P2RX7 PLA2G7 PRF1 RASGRP3 ROR2 S100A16 SRI STXBP3 SUSD1 SYT1 UTRN

Column: supp_RA117.000432_133454_0_supp_22576_sz8d8s.xls-被KEGG注释的4331靶基因-Symbol
Caption: Supplemental Data
Genes (154): ABCA3 ABCG4 ABLIM1 AGA AGPAT1 AGXT2 AIFM1 ALG2 ALG6 AMHR2 AP3M1 AP3M2 AQP9 ARAP2 ATF6 B4GALT5 BAG1 CA1 CACNA2D2 CCL3L1 CCL5 CCNE2 CCNG1 CD1D CD274 CD40 CD8A CDC20 CDC40 CHI3L1 CLDN18 CLEC7A CSGALNACT2 CTNND1 CYP1A2 CYP7A1 DCT DDOST DDX42 DLAT DLL4 DNMT3B ECI2 EDC3 EDNRA EIF3E ELK1 ENDOD1 ENTPD1 EPHB2 EPS15 ERCC4 EXOSC3 FABP6 FAS FCGR2B FRS3 FTL GABBR1 GANC GCK GEMIN5 GGA3 GRK5 GXYLT2 GYS1 HIP1 HNF1A HSP90AB1 HYAL1 ID1 IFI30 IKBKB IL12RB2 IRAK4 ITGA5 ITPR3 KARS1 KCNB1 KDR KEAP1 LIPG LPAR3 LRAT LRRK2 M6PR MAGED1 MAN2A1 MBTPS1 MS4A2 MTHFR NEU1 OCRL P2RX7 PDSS1 PI4K2A PIAS3 PIGV PIK3R3 PIKFYVE PLA2G7 PLAA POLL POLR3GL POLR3H PPP2R5A PRF1 PRPF19 PSME4 PTGIS RAB5C RAD51C RAN RASGRP1 RASGRP3 RB1 RBP2 RELT RFC5 RHO RIPK1 RPL35 RPP30 RPS6KA3 SBDS SCD SDS SEMA3F SEMA4D SFRP5 SFTPA1 SGCA SLC1A1 SLC27A2 SLC9A1 SORD SRF ST6GALNAC2 SV2B SYMPK TAOK1 TARS3 TAS1R3 TCN2 TEC THY1 TLR9 TNFRSF1A TRIM21 TRIT1 TYK2 UPB1 UPRT UTP18

Column: zjw190.nxml--Protein
Caption: 69 differentially expressed proteins were obtained, including 33 upregulated proteins and 36 downregulated proteins (**Table I**)  Differentially expressed proteins of PK-15 cells induced by miR-4331 during TGEV infectionaLEMD3TPP1PHLDB1L3MBTL3CDH6CAV1MAGED2PTPN12PDLIM5DDX54SNX5AHNAKG3BP1LOC100522554LOC100621379CPNE3CAMK2DERAP1DAB2MX1SNX2PSAT1LOC100522926BRI3BPPCK2SRP72BCAT1JupLOC100524144RAPH1ADFPCWF19L1DSG2PGCP
Genes (28): ANXA1 CD47 COX5A CYP51A1 F11R FN1 GBP1 HELLS HK2 HMGCS1 HSPG2 IL1RAP ITM2B LAMA3 MRPL11 MRPL24 MRPL47 NDUFA13 NDUFB5 NDUFS1 P4HA1 PLOD1 RELA SDC4 SLC7A2 TACSTD2 TAP2 TOP1

Column: zjw190.nxml--Protein_1
Genes (29): AHNAK BCAT1 BRI3BP CAMK2D CAV1 CDH6 CPNE3 CPQ CWF19L1 DAB2 DDX54 DSG2 ERAP1 G3BP1 L3MBTL3 LEMD3 MAGED2 MX1 PCK2 PDLIM5 PHLDB1 PLIN2 PSAT1 PTPN12 RAPH1 SNX2 SNX5 SRP72 TPP1

Column: supp_RA117.000432_133454_0_supp_22578_xz8d8v.xls-miR-4331-All-regulated-Gene_name
Caption: Supplemental Data
Genes (40): ANXA1 BCAT1 BRI3BP CD47 CDH6 CPNE3 CPQ CWF19L1 DAB2 DDX54 ERAP1 F11R FN1 G3BP1 GBP1 HK2 HMGCS1 IL1RAP L3MBTL3 LAMA3 LEMD3 MAGED2 MRPL11 MRPL24 MRPL47 NDUFB5 NDUFS1 PCK2 PSAT1 RAPH1 RELA SDC4 SLC7A2 SNX2 SNX5 SRP72 TACSTD2 TAP2 TOP1 TPP1
